Paper: PMC10232635
Source: Rummagene, which extracts columns of genes from supplementary tables. Genes are given as human symbols even where the study used another organism, and not in the table's order.

Column: 10495_2023_1828_MOESM1_ESM.docx-1-Gene
Caption: Supplementary Material 1
Genes (5): ATG3, ATG5, ATG7, GAPDH, ULK1
